Paper: PMC8430788
Source: Rummagene, which extracts columns of genes from supplementary tables. Genes are given as human symbols even where the study used another organism, and not in the table's order.

Column: ijms-22-09336.nxml--Target_Genes
Genes (11): E2F1, ESR1, FKBP4, HMGB2, IRAK1, PARP1, PLA2G4A, SMAD5, STAT3, TNFSF10, XIAP
